Paper: PMC11541851
Source: Rummagene, which extracts columns of genes from supplementary tables. Genes are given as human symbols even where the study used another organism, and not in the table's order.

Column: 41526_2024_442_MOESM1_ESM.pdf-0-Protein_Gene
Genes (5): PRKCA, TUBB, EZR, RDX, KRT8

Column: 41526_2024_442_MOESM1_ESM.pdf-1-CAV1
Genes (19): SERPINE1, CCN2, TIMP1, CDH1, LCN2, ESR1, JUN, ICAM1, ACTB, MYC, FN1, MMP9, VEGFA, CCL2, IL6, CCL5, FLT1, CXCL8, BCL9
